Paper: PMC8905855
Gene lists read by software from the paper's tables and supplementary files (Rummagene). Names were converted to human gene symbols, whatever the organism studied; row order is not kept.

Column: 12915_2022_1258_MOESM5_ESM.xlsx-ANT_SCL44A2_BiomarkerGenes-GeneSymbol; 12915_2022_1258_MOESM5_ESM.xlsx-ANT_SCL44A2_BiomarkerGenes-HumanEnsembl
Caption: for ANT and PVN respectively, of which only 8 genes overlapped (see Additional file **5**)  Additional file 5: Table S5. Biomarker candidate genes. Sets of probes targeting orthologous genes rhythmic in both human blood and the selected baboon tissues/organs. Column F marks (with 0) genes excluded from the sets. Column G indicates (with 1) genes used in the 1-sample PLSR model. Column H indicates (with 1) genes used in the 2-sample PLSR model
Genes (81): ACSM3, ANKH, ATRIP, BAIAP2, BMAL1, BRIX1, C1orf116, CA11, CCNH, CDC50B, CEACAM1, CECR2, CNOT4, DYNLT2, ELAC1, EPN3, ERLEC1, ESR1, EXOSC8, FAM53C, FAM76A, FBXO17, FCRLA, GNL2, GNL3, HIPK2, HPN, HYCC2, IGF2R, ILRUN, ITM2A, KCTD21, LMTK1, LNX2, MRPL20, MRPL24, MRPS10, NFIL3, NIPAL3, NR1D2, NR3C2, NUCB2, NUP88, PAQR7, PDLIM4, PELI2, PER2, PER3, PFDN1, PHF21A, PRDX4, PTMS, PUS7, RAI1, RALB, RANBP1, RERE, ROBO3, RPL17, RPS27A, RSAD2, SDAD1, SLC44A2, SNAPC5, SNRPD1, TBC1D4, TEF, TMEM164, TNFAIP6, TRIM25, TRIM50, UBA5, UHRF1, ULK1, UNC5A, USP53, WDFY3, WDTC1, ZFTRAF1, ZNF395, ZNF775

Column: 12915_2022_1258_MOESM5_ESM.xlsx-PVN_LRFN3_BiomarkerGenes-GeneSymbol; 12915_2022_1258_MOESM5_ESM.xlsx-PVN_LRFN3_BiomarkerGenes-HumanEnsembl
Genes (118): AARSD1, ABHD10, ADCK2, AQP5, ATG10, ATG7, ATRIP, BCAS4, BIRC2, BMAL1, BPGM, BRSK2, BYSL, C12orf57, CA11, CDC20, CDC42EP1, CDC42EP2, CLEC18B, CLN5, CPNE7, CRY2, CX3CL1, CYP20A1, DCUN1D1, DGCR6L, DPH2, DPH5, E4F1, EBAG9, ECHDC1, EEF1D, EEF1G, EIF3E, ENTPD2, EPHX3, ERCC8, ERP29, FBXL19, FBXO4, FMNL2, FOSL2, G6PC3, GGT7, GRHPR, GRIK5, HECTD2, HPN, HSF2, IFT57, IL4I1, KCNH2, KLHDC8B, KPNA5, LARP7, LMTK1, LRFN3, LRRN2, MAD2L1, MAP2K3, MAPK8IP2, MBOAT7, MFSD2A, MMP15, MPZL1, MRPL17, MT3, MYH14, MYL5, NFIL3, NT5E, NUP54, OCIAD1, ORMDL1, OTOF, PEX14, PIGW, PIGY, PLBD2, POLR2A, PPP1R3F, PRMT6, PRRG1, PTMS, RARA, RHPN1, ROBO3, RPS5, RPS9, SCRN2, SEMA4B, SLC22A17, SLC22A4, SLC35B2, SLC43A2, STMN3, TCEA3, TM6SF2, TMEM145, TMEM191B, TNXB, TOMM6, TRDMT1, TRMT61A, TRNAU1AP, TSPAN4, TTLL3, TUBA8, USP53, VPS29, WDR74, YEATS4, ZDHHC8, ZFP62, ZFTRAF1, ZNF17, ZNF525, ZNF639

Column: 12915_2022_1258_MOESM4_ESM.csv--GeneSymbol
Caption: the two peaks of the acrophase bimodal distributions (see Fig. 10 and Additional file **4**)  Additional file 4: Table S4. Clustering analysis results. Clustering results of circular clustering analysis of all overlapping rhythmic genes in human blood and baboon tissues/organs combined
Genes (649): AARSD1, ABCE1, ABHD10, ABHD5, ABLIM3, ACAT1, ACAT2, ACOT2, ACP1, ACSM3, ACTC1, ACTR10, ACTR6, ADAMTS13, ADCK2, AIMP1, AKAP13, ALG11, ALKBH3, ALOX5AP, ALPP, ANKDD1A, ANKH, ANKRD49, ANXA3, AOC3, APOL2, AQP3, AQP5, ARHGAP26, ARTN, ARV1, ASB16, ASPG, ATAD1, ATAD5, ATG10, ATG7, ATIC, ATP7B, ATRIP, AVIL, B3GNT7, B4GALT5, BAIAP2, BBS2, BCAS4, BCKDHB, BCL2, BCL3, BDH2, BEX4, BIRC2, BIRC3, BMAL1, BMS1, BPGM, BRIX1, BRSK2, BSPRY, BTLA, BYSL, C12orf57, C1orf116, C8orf76, CA11, CACNB3, CACNG3, CACNG8, CADM3, CBS, CCDC57, CCNB1IP1, CCNH, CCNJL, CD36, CD83, CD93, CDC20, CDC37L1, CDC42EP1, CDC42EP2, CDC50B, CDCA3, CDCA7L, CDK5R2, CDKAL1, CDR2L, CDSN, CEACAM1, CEACAM7, CEBPD, CECR2, CELA2B, CEP43, CFAP68, CHDH, CHGA, CHI3L1, CHRD, CHST15, CHST8, CHURC1, CIMAP1D, CLDN3, CLEC18B, CLEC2D, CLN5, CLYBL, CNOT4, CNOT7, CNTN2, CNTNAP3, COL14A1, COL27A1, COL6A3, COMMD8, COPS4, COQ5, COTL1, COX17, COXFA4, CPD, CPNE7, CRABP1, CRBN, CREB5, CRIP1, CRISPLD2, CRLS1, CRTAM, CRY2, CRYBB2, CSF2RB, CSNK1E, CTRB2, CX3CL1, CYP20A1, DAAM2, DAB2, DCAF13, DCTD, DCUN1D1, DCUN1D5, DENND1A, DGCR6L, DNAAF10, DNAJC15, DOCK3, DOCK5, DOCK9, DPH2, DPH5, DPT, DRAM2, DRC2, DUOX2, DUSP4, DYNLT2, DYNLT3, DYRK2, E4F1, EBAG9, ECHDC1, EEF1D, EEF1E1, EEF1G, EIF3E, ELAC1, ELL3, EMG1, ENTPD2, ENTPD8, EPB41, EPHX3, EPN3, ERCC8, ERG, ERGIC1, ERLEC1, ERP29, ESR1, ETV6, EVPL, EXD3, EXOSC7, EXOSC8, EXTL3, F12, FABP5, FAM111B, FAM178B, FAM3C, FAM53C, FAM76A, FBLN2, FBLN5, FBN3, FBXL19, FBXO17, FBXO21, FBXO25, FBXO4, FCRLA, FGD1, FHL1, FMNL2, FOSL2, FOXH1, FRMPD3, FUNDC2, G6PC3, GCA, GEMIN8, GFI1B, GFRA2, GGT7, GIPR, GK, GLMN, GNL2, GNL3, GPC4, GPR183, GPR3, GPX7, GRAP, GRHPR, GRIK5, GRPR, GSTM3, GZMK, HAMP, HAPLN3, HDAC9, HECTD2, HINT1, HIPK2, HKDC1, HLTF, HOOK1, HPCAL4, HPN, HSBP1L1, HSF2, HTR7, HYCC2, ICOS, IFIT2, IFT38, IFT57, IGF1, IGF2, IGF2R, IL18BP, IL1R2, IL23A, IL4I1, ILRUN, ITGB1BP1, ITM2A, ITPK1, IYD, JPH2, KCNH2, KCNMA1, KCNMB4, KCNN2, KCTD21, KIF5C, KLHDC2, KLHDC8B, KLHL33, KPNA5, KREMEN1, KRT32, LARP7, LATS2, LDLR, LENG8, LGR6, LHX1, LIF, LINS1, LMO1, LMTK1, LNX2, LPIN1, LRATD1, LRFN3, LRP10, LRRN2, LTA, LUC7L3, LYRM2, MAD2L1, MAGEF1, MAK, MAK16, MAL, MALT1, MAP2K3, MAPK8IP2, MATN2, MBOAT2, MBOAT7, MCEE, MED7, METTL6, MFSD2A, MMAB, MMP15, MMP19, MMP28, MOBP, MPHOSPH10, MPL, MPZL1, MRPL17, MRPL20, MRPL24, MRPL3, MRPL32, MRPL45, MRPL46, MRPL47, MRPS10, MRPS16, MRPS33, MSL1, MT3, MUC2, MYADM, MYBL2, MYBPH, MYC, MYCT1, MYH14, MYL5, MYOG, NACA, NAT10, NBEAL2, NBPF3, NDRG2, NDUFS4, NDUFV2, NEK8, NF1, NFAM1, NFE2, NFIL3, NFKB2, NGDN, NIBAN1, NIBAN3, NIF3L1, NIPAL3, NKRF, NKX6-3, NME7, NMT2, NOS3, NOSIP, NPAS2, NR1D2, NR3C2, NR4A1, NRGN, NSMCE4A, NT5E, NUCB2, NUCKS1, NUDCD1, NUDCD2, NUP54, NUP88, NXPH4, OBI1, OCIAD1, ODAD2, ORMDL1, OTOF, OTP, OTX1, OXER1, OXSM, PAICS, PAQR7, PASK, PBLD, PCDHB13, PCGF5, PCLO, PDCL3, PDE4C, PDGFA, PDHX, PDLIM4, PELI2, PER2, PER3, PEX1, PEX14, PEX7, PFDN1, PFKFB4, PGA3, PGBD4, PHAX, PHC2, PHF21A, PHTF2, PIGF, PIGL, PIGW, PIGY, PLA2G4D, PLBD2, PLXDC2, POFUT4, POLR2A, POLR2H, POP5, POT1, PPIE, PPIL1, PPP1R3F, PRDX4, PRIM1, PRMT6, PRORP, PRRG1, PRRG4, PSMC6, PTMS, PTPMT1, PTPN5, PUS1, PUS7, PYROXD1, QRSL1, RAB27B, RAD51C, RAI1, RALB, RAN, RANBP1, RAPGEF2, RAPSN, RARA, RARS1, RASAL1, RBM3, RBM45, RCL1, REPS2, RERE, RERG, RFESD, RHOH, RHPN1, RIMBP2, RNF175, RNF207, ROBO3, RP9, RPL13A, RPL15, RPL17, RPL22L1, RPL24, RPL3, RPL35, RPL36A, RPL39, RPL6, RPL7L1, RPL9, RPS24, RPS27A, RPS5, RPS6, RPS7, RPS9, RPUSD4, RSAD2, RSL24D1, RTBDN, RTN4IP1, RTN4RL1, RWDD2A, SACK1H, SBDS, SCRN2, SDAD1, SEC22C, SELP, SEMA4B, SH3RF1, SHD, SHISA7, SHISA9, SIPA1L2, SKAP1, SKIC8, SLC11A1, SLC22A17, SLC22A23, SLC22A4, SLC25A43, SLC35B2, SLC43A2, SLC44A2, SLC45A4, SLC6A6, SMAP2, SNAPC5, SNRPA1, SNRPD1, SOD1, SOX7, SPAG9, SPARC, SPEF2, SPOCD1, SPRY3, SRP14, SRRM3, SSH2, ST6GALNAC2, STAMBPL1, STMN1, STMN3, SUB1, SYNJ2BP, TACR2, TAF11, TAMALIN, TARBP1, TASP1, TATDN1, TBC1D4, TBKBP1, TCEA3, TCEAL8, TEAD1, TEAD3, TEF, TEX261, TFB2M, TFF1, THBS1, THUMPD3, THYN1, TIGD3, TIMP2, TLE2, TLE3, TM6SF2, TMEM116, TMEM121, TMEM145, TMEM151A, TMEM164, TMEM191B, TMEM40, TMEM42, TMEM44, TMEM88, TMTC4, TNFAIP6, TNNI1, TNXB, TOMM6, TOMM7, TOPORS, TPT1, TRAPPC6A, TRAT1, TRDMT1, TREM1, TREML1, TREML2, TRIM25, TRIM50, TRMT11, TRMT61A, TRNAU1AP, TRPM5, TSHZ2, TSPAN4, TSPAN5, TSR1, TTBK1, TTLL3, TUBA8, TXNDC9, UBA5, UBASH3A, UBE2O, UBE3A, UFSP2, UHRF1, ULK1, UMOD, UNC5A, UPK3B, UQCC6, USP44, USP53, UTP15, UTP18, VAMP3, VPS29, VWA1, VWF, WDFY3, WDR5B, WDR74, WDR75, WDR77, WDR93, WDTC1, XPA, YEATS4, ZBED5, ZBTB6, ZC3HC1, ZDHHC8, ZFP62, ZFR2, ZFTRAF1, ZNF12, ZNF17, ZNF189, ZNF239, ZNF395, ZNF514, ZNF525, ZNF540, ZNF548, ZNF615, ZNF618, ZNF639, ZNF764, ZNF775, ZNF783, ZNHIT3
